Paper: PMC8629760
Gene lists read by software from the paper's tables and supplementary files (Rummagene). Names were converted to human gene symbols, whatever the organism studied; row order is not kept.

Column: 41436_2021_1297_MOESM2_ESM.xlsx-Sheet1-Unnamed_4
Caption: identified before 100kGP recruitment, and one unpublished research finding [Fig. 1, Table 1, Table **S3**]  Supplementary MaterialsTable S3
Genes (12): ASXL1, ASXL3, COL11A1, GPC3, HUWE1, IFT140, IFT80, PPP1CB, PSMD12, SCN8A, SKI, ZBTB20

Column: 41436_2021_Article_1297.nxml--Gene
Caption: In total, **1**  Researcher-identified potential diagnoses (RIPDs) submitted by Clinical Genetics Group, Oxford (CGG) for patients with craniosynostosis (CRS) recruited to the 100,000 Genomes Project (100kGP)aMAN2B13.4 Mb Chr 6 delKMT5BSMAD2SMAD6CDK13HNRNPKFBXO11SOX6BRWD3PTCH1ALX1MEGF8MMP21ARID1BTRAF7TCF12OGT13.4 Mb Chr 7 inv (TWIST1)314 kb Chr 19 del (ERF)285 kb Chr 12 dup
Genes (17): ALX1, ARID1B, BRWD3, CDK13, FBXO11, HNRNPK, KMT5B, MAN2B1, MEGF8, MMP21, OGT, PTCH1, SMAD2, SMAD6, SOX6, TCF12, TRAF7

Column: 41436_2021_1297_MOESM3_ESM.xlsx-Table_S4-Unnamed_6
Caption: 100kGP recruitment, and one unpublished research finding [Fig. 1, Table 1, Table S3, Table **S4**]  Supplementary MaterialsTable S4
Genes (18): ALX1, ARID1B, BRWD3, CDK13, ERF, FBXO11, HNRNPK, KMT5B, MAN2B1, MEGF8, MMP21, OGT, PTCH1, SMAD2, SMAD6, SOX6, TCF12, TRAF7
